Gene lists read by software from the paper's tables and supplementary files (Rummagene). Names were converted to human gene symbols, whatever the organism studied; row order is not kept.

Genes (752): ABCG1, ABT1, ACAD10, ACCS, ACP5, ACVR1, ADAM15, ADAM28, ADGRV1, ADRB2, AGK, AGPAT4, AHNAK, AIM2, AK5, AKR1C3, AKTIP, ALDH2, ALKAL2, ALPK1, AMFR, AMPD1, ANG, ANKRD28, ANKRD55, ANTXR2, ANXA1, ANXA2, ANXA4, ANXA5, AP4B1, APBA2, APCDD1, APMAP, APOL2, APOL3, ARB2A, ARHGEF40, ARID5B, ARK2C, ATF7IP, ATP2B1, ATP2B4, ATXN2, AXIN2, B4GALT4, BAIAP2, BAIAP3, BANK1, BATF2, BBIP1, BCAS2, BCL11A, BCL11B, BCL2, BCL2L15, BEST1, BFSP1, BHLHE40, BLK, BLNK, BRAP, BTLA, BTN1A1, BTN2A1, BTN2A2, BTN3A1, BTN3A2, BTN3A3, C11orf24, C12orf75, C1QB, C1orf162, C4BPA, C6orf62, CAB39, CACNA1E, CACNA1I, CALHM2, CALHM6, CAPNS2, CAPZA1, CARMIL1, CARNS1, CASP1, CCDC191, CCDC50, CCDC85C, CCDC97, CCND2, CCNH, CCR1, CD22, CD248, CD274, CD46, CD5, CD55, CD58, CD6, CD69, CD7, CD79A, CD79B, CD83, CD8A, CD99, CDCA7, CEBPE, CES1, CETN3, CFAP45, CHCHD7, CKB, CLC, CNIH4, CNTNAP2, CNTNAP3, COBLL1, COCH, COL19A1, COLQ, CPPED1, CPSF7, CPVL, CR2, CRACDL, CRIP1, CRYZ, CSDE1, CTLA4, CTNNA1, CTSA, CTTNBP2NL, CUEDC1, CXCL10, CXCL9, CXCR5, CYB561, CYFIP2, CYLD, CYP1B1, CYP2S1, CYTH1, DCDC2, DCLRE1B, DDIT4, DENND2C, DENND2D, DHRS3, DHRS9, DHX34, DNAJB5, DNAJC5, DOCK10, DOCK9, DPP4, DPYD, DPYSL2, DSTN, DUSP18, DUSP22, DUSP3, DYNC1LI1, DYNC2I2, DYRK1B, DYSF, DZIP3, EBF1, ECT2, EDC4, EEIG2, EFHC1, EFHD2, EFNA1, EHD1, EML4, EMP1, EMP3, EPB41L3, EPG5, EPHA1, EPHX2, EPSTI1, ETV7, EXOC6, EZR, F12, FAM110C, FAM171A1, FAM216A, FAM241B, FAM53B, FANCA, FAR2, FBLN5, FBLN7, FCER2, FCGR1A, FCGR2B, FCRL5, FCRLA, FOS, FOSB, FPGT, FPGT-TNNI3K, FRAT1, FRMPD3, FTO, FUZ, FYB1, GABARAPL1, GABBR1, GADD45B, GALC, GALK1, GALNT12, GAS7, GBP1, GBP2, GBP5, GGT5, GIMAP5, GIMAP6, GLB1L2, GMNN, GNAO1, GPN3, GPR150, GPR162, GPR65, GPX6, GRAMD1C, GRB10, GRINA, GRPEL2, GSAP, GSDMD, GSN, GZMH, H1-1, H1-2, H1-3, H1-4, H1-5, H1-6, H2AC11, H2AC12, H2AC13, H2AC14, H2AC15, H2AC16, H2AC17, H2AC4, H2AC6, H2AC7, H2AC8, H2BC1, H2BC11, H2BC12, H2BC13, H2BC14, H2BC15, H2BC17, H2BC3, H2BC5, H2BC9, H3C1, H3C10, H3C11, H3C12, H3C2, H3C3, H3C4, H3C6, H3C7, H3C8, H4C1, H4C11, H4C12, H4C13, H4C2, H4C3, H4C4, H4C5, H4C6, H4C8, H4C9, HAPLN3, HECTD4, HERPUD1, HFE, HIPK1, HIPK2, HIPK3, HKDC1, HMGN4, HOOK1, HRK, HS3ST1, HVCN1, ICAM1, ICAM2, IDO1, IDS, IFI44L, IFNLR1, IFT38, IL11RA, IL12RB2, IL15RA, IL18BP, IL18R1, IL18RAP, IL1RAP, IL2RA, IL2RB, INKA2, INPP1, INPP4B, INSIG1, IPCEF1, IQCN, IQGAP2, IRAG1, IRF4, IRF8, IRX3, IRX5, IRX6, ISM1, ITGA5, ITK, ITM2C, JAML, JCHAIN, JMJD1C, JUN, JUND, KARS1, KCNH8, KCNJ15, KDM2A, KIAA0825, KIF3B, KLF4, KLF6, KLHL14, KLHL3, KLRB1, KPNB1, KRAS, LAG3, LAMA5, LAMC1, LAP3, LDB2, LDHB, LDLRAP1, LEF1, LEPROTL1, LGALS1, LGALS12, LGALS3BP, LMCD1, LMNA, LMTK2, LPCAT2, LPGAT1, LRIG1, LRRFIP1, LRRIQ3, LTBP3, LY6E, LYSMD3, MACF1, MAGI3, MAL, MAPK14, MAPKAPK5, MAPRE3, MBLAC2, MC4R, MCL1, MCOLN3, MCTP1, MDFIC, MED25, MEF2C, MINDY1, MLKL, MMP9, MORC2, MS4A1, MS4A4A, MS4A6A, MS4A7, MSRB2, MT1A, MT1E, MT1F, MT1G, MT1H, MT1M, MT1X, MT2A, MTMR10, MTMR3, MTSS1, MTX1, MXD1, MXI1, MYBL1, MYLIP, MZB1, NAA25, NCAM1, NCAPG, NEGR1, NELL2, NFIX, NFKB1, NHSL2, NKAPL, NLRC5, NOD2, NOL4L, NR1H3, NR2F1, NR3C2, NR4A2, NRAS, NSMAF, NT5E, NUAK1, NUB1, NUDT21, NUMA1, NUMB, OAS2, OBSCN, OGFOD1, OPRL1, OR11A1, OR14J1, OR2B2, OR2B3, OR2B6, OR2H2, OR2J1, OR2J2, OR2J3, OR2W1, OR5V1, OSBPL10, OTOF, OXER1, OXNAD1, P2RY14, PACSIN2, PARM1, PARP14, PARP2, PARP3, PARP9, PATJ, PAX5, PBXIP1, PCED1B, PDCD1LG2, PDCD4, PDE7B, PDLIM1, PGBD1, PGD, PGLYRP1, PGS1, PHETA1, PHOSPHO1, PHTF1, PIGB, PIGN, PIK3R1, PLAAT4, PLCG1, PLD1, PLEKHB1, PMAIP1, PMEPA1, PMP22, PNOC, PNPLA6, POC5, POLA2, POLB, POLD3, POM121L2, PPM1J, PPP4R1, PPTC7, PRAG1, PRKCA, PRSS16, PRSS23, PRSS33, PSMB10, PSMB3, PSME1, PSME2, PTGER3, PTGS2, PTPN11, PTPN22, PTPN4, PTPRK, RAB11A, RAB11FIP5, RAB20, RABAC1, RABGAP1L, RALGDS, RALGPS2, RAP2A, RAPGEF2, RASA1, RASGEF1A, RASGRF2, RASSF5, RBBP8, RBM47, RCAN3, REC8, RELCH, RELL1, RFX2, RGL4, RGS2, RGS9, RHOB, RHOBTB3, RHOC, RIPK2, RIPOR2, RMDN3, RNF141, RNF144A, RNF152, RNGTT, RPGR, RPGRIP1L, RPL6, RRM2, RRP12, RSBN1, RUBCNL, S100A10, S100A4, SAMD9L, SASH1, SCAND3, SCARF1, SCGN, SDSL, SECTM1, SEL1L3, SELENOS, SEPTIN11, SERPINE2, SERPING1, SERTAD2, SETBP1, SFMBT1, SFTPD, SGCE, SH2B3, SH2D1B, SH3GLB1, SH3RF2, SH3YL1, SHISA5, SHOC2, SIGLEC6, SIKE1, SIRPG, SLC12A6, SLC15A4, SLC16A1, SLC16A10, SLC17A1, SLC17A2, SLC17A3, SLC17A4, SLC20A1, SLC22A17, SLC29A1, SLC31A2, SLC35D1, SLC38A11, SLC39A8, SLC6A2, SLC7A6, SLC7A8, SLF1, SLK, SMC3, SMNDC1, SMPD3, SNX2, SORT1, SOX8, SPART, SPATS2L, SQLE, SQOR, SRBD1, SRC, SREBF1, ST7L, ST8SIA1, STAT1, STAT4, STAT5A, STN1, STXBP5, SULF2, SUSD3, SWAP70, SYNE2, SYT17, SYT6, TAGAP, TAGLN2, TAPBPL, TBC1D2B, TBC1D31, TBC1D9, TCF3, TCF4, TCF7L2, TCL1A, TCL1B, TCP11L2, TCTN1, TEDC1, TESPA1, TGIF1, THBS3, TIMM10, TIPARP, TM9SF4, TMC6, TMEM106B, TMEM11, TMEM116, TMEM131L, TMEM161B, TMEM200A, TMEM204, TMEM43, TMEM51, TMEM71, TMX4, TNFRSF13B, TNFRSF13C, TNFRSF14, TNFRSF17, TNFRSF25, TNNI3K, TOP6BL, TOX2, TP53INP2, TPO, TPPP3, TRAFD1, TRAK1, TRANK1, TREM1, TRIM21, TRIM27, TRIM38, TRIM8, TRPC1, TSC22D3, TSPAN13, TSPAN18, TSPAN2, TSSC4, TTC21A, TTC7A, TUBA1A, TUBB4B, TUBB6, TXK, TXNDC5, TYW3, UBA7, UBASH3A, UBE2A, UBE2J1, UBE2L6, UCP2, UPP1, VAMP5, VCAN, VCPIP1, VIM, VPREB3, VPS29, VPS37C, VPS9D1, VSIG10, VTI1A, WARS1, WDFY1, WDFY2, WDR19, WEE1, WHRN, WIPI1, WNT5B, WSB2, WWP1, XPC, XRCC6, XRN1, YWHAH, YWHAQ, ZCCHC14, ZDHHC1, ZDHHC23, ZDHHC6, ZEB2, ZFHX3, ZKSCAN3, ZKSCAN4, ZKSCAN8, ZMIZ1, ZNF165, ZNF184, ZNF296, ZNF311, ZNF322, ZNF337, ZNF391, ZNF480, ZNF683, ZRANB2, ZSCAN12, ZSCAN16, ZSCAN23, ZSCAN31, ZSCAN9
Column: 41588_2025_2269_MOESM4_ESM.xlsx-Supplementary_Table_23-Unnamed_2

Genes (379): AADAT, ABCC8, ACACA, ACADM, ACO1, ACP6, ACTN2, ACVRL1, ADAM10, ADCY2, ADGRA1, ADTRP, AGO2, AJAP1, ALG12, AMFR, AMPD1, ANKDD1A, ANKRD33B, ANKRD42, ANKRD45, ANO5, AP3B2, APBB3, ARB2A, ARF4, ARHGEF4, ARSA, ASIC2, ASL, ASNS, ASTE1, ASXL3, ATP11B, ATP1B1, ATP2C1, ATP5PF, B3GAT1, B3GLCT, B4GALNT4, BAZ2B, BCAS2, BCHE, BEND4, BICC1, BLVRA, BRD1, BTG3, C3orf38, CABLES2, CADM1, CAMK1D, CAMK2G, CAMTA1, CATSPER2, CCDC14, CCDC178, CCDC90B, CCNDBP1, CCT7, CD302, CDH6, CDK19, CDKAL1, CELF2, CEP128, CEP68, CGGBP1, CHAD, CHML, CIZ1, CMKLR2, CNN2, COA1, COQ4, COQ9, CPEB2, CRCP, CRELD2, CRYZ, CSDE1, CSGALNACT1, CSPP1, CUBN, CUX1, CWC27, CYP11B1, CYSTM1, DAGLB, DAP, DARS2, DCBLD1, DEMA1, DENND1B, DENND2C, DENND6A, DHFR, DLGAP2, DMXL2, DNAI2, DNM1, DOCK4, DPT, DPYSL4, EBAG9, EBLN2, EFNB2, EIF3M, EIF4E3, EMX2, ERICH1, FAM114A2, FAM168B, FAM241A, FANCF, FBXL17, FBXW2, FHIP1A, FNIP2, FOXRED2, GABRA1, GALNT10, GALNT7, GALNTL6, GATB, GBE1, GLB1L2, GLB1L3, GLDN, GLRX3, GNB2, GOPC, GOT2, GPR17, GPR27, GRIA4, GRID2IP, GRIN3B, GRM5, GRM7, GXYLT2, HAND2, HARS1, HARS2, HEATR1, HOMER2, HSPH1, IGLON5, IGSF9B, IK, ILDR1, IMMP2L, INO80D, INTS10, INTS4, ITGB6, ITGBL1, JAKMIP3, KCNS1, KCTD7, KIF16B, KLHL20, KNDC1, LAMA5, LARGE1, LCMT2, LEO1, LIMS2, LIPC, LMAN2L, LRFN5, LRRC53, LRRN3, LSAMP, LY75, LYSMD2, MAML3, MAN1A2, MAP1A, MAP3K7, MAPDA, MAPK6, MCCC1, MCTP1, MEGF9, MEX3C, MFAP3L, MLKL, MMRN1, MND1, MON1B, MRPL37, MRPS30, MYLK, NALCN, NCAPD3, NCR3LG1, NDUFA2, NDUFS2, NECTIN3, NEK11, NME7, NRSN1, OCM2, OLR1, OPN3, ORC4, OSBPL2, OXR1, PACRG, PAFAH1B2, PBX1, PCDH9, PCDHA1, PCDHA10, PCDHA11, PCDHA2, PCDHA3, PCDHA4, PCDHA5, PCDHA7, PCDHA8, PCDHAC1, PCDHAC2, PDCD2, PDE4DIP, PDIA3, PDP1, PEBP1, PELI2, PFDN1, PHF19, PIM3, PITRM1, PLA2R1, PLEKHB2, PLXNA4, POFUT4, POLM, POLR2C, POU1F1, POU3F3, PPIP5K1, PPM1H, PPP4R2, PRDM5, PRDX6, PRKD1, PRMT6, PRR16, PSMB1, PTER, PTGER3, PTK2, PTN, PTPRN2, PURG, PWWP2A, RAB6D, RABGAP1, RABGAP1L, RABGEF1, RALBP1, RAMAC, RBCK1, RBM25, RC3H1, RC3H2, RCN1, RFWD3, RIBC2, RNF157, RPS21, RSAD1, RSF1, RSU1, SALL1, SAMD5, SANBR, SBSPON, SCO2, SEMA6D, SERF2, SH3D19, SHQ1, SIDT2, SIKE1, SIRAL2, SLC12A5, SLC1A4, SLC25A21, SLC27A4, SLC30A9, SLC38A7, SLC4A9, SLMAP, SMAD5, SMC1B, SMCO4, SMIM19, SMYD5, SNCA, SNRK, SNX29, SORCS3, SP4, SPATA20, SPG21, SPHKAP, SPPL2A, SPTSSB, SRA1, SSC4D, ST6GALNAC3, STAU2, STK17A, STK4, STRC, STXBP5, SUDS3, SUGP2, SYBU, TAFA5, TAGLN, TANK, TENM2, TERF1, TEX15, TGM5, TGM7, THAP3, TLR4, TMCO6, TMEM106B, TMEM168, TMEM259, TMEM67, TMEM71, TMOD2, TMOD3, TMX1, TOMM5, TOR1AIP1, TP53BP1, TRDMT1, TRHDE, TRIM9, TRPM7, TRUB2, TSPAN5, TUBGCP4, TYMP, TYW3, UBASH3B, UBE2W, UNC5C, URM1, USP50, VIM, VKORC1L1, VSIG10, VSIG10L, VWDE, WDR55, WDR76, WFDC12, WSB1, YWHAB, ZBED11, ZBED4, ZCCHC2, ZDBF2, ZMAT2, ZNF197, ZNF264, ZNF502, ZNF654, ZNF853, ZSCAN29
Column: 41588_2025_2269_MOESM4_ESM.xlsx-Supplementary_Table_31-Unnamed_3

Genes (235): ACTN2, ADCY2, ADK, AKT3, ANKS3, AP1G1, APTX, ARFGAP2, ARFGEF2, ASAP1, ASIP, ATP6V1E1, BCL2L13, BID, BMAL1, BTN2A2, BTN3A1, BTN3A2, BTN3A3, BUD23, C1QTNF4, C8orf58, CAMKV, CAPNS1, CBY1, CCAR2, CCNE1, CD47, CDON, CERK, CERS5, CFAP54, CFLAR, CHMP1A, CIT, CIZ1, CNOT12, CNTFR, CNTLN, CNTNAP5, COX7A1, CREB1, CREB3L4, CSE1L, CSRNP2, CTNND1, CYP19A1, DBNDD1, DCAKD, DDX18, DECR2, DEF8, DENND1B, DENND4B, DHODH, DHX38, DIP2B, DLGAP2, DNAAF5, DNAAF8, DNAI1, DPEP1, DRC4, DZIP1, FAAH, FAM120A, FAM120AOS, FAM180B, FAM227A, FEZ1, FNBP4, FOLH1, FUT2, GATAD2B, GBE1, GLT1D1, GPIHBP1, GPR12, GPSM1, HMG20A, HMGN4, HP, HPR, HYAL3, IER5L, IFT57, ILF2, INKA1, INTS10, IPO7, KCNG2, KCNJ3, KCNS2, KDM3B, KIF1B, KIZ, LASP1NB, LRRC37A, LRRC37A2, LRRC41, LRRN2, LTAP1, LY86, MADD, MAP1LC3A, MARVELD3, MC1R, MCPH1, MED19, MED8, METTL15, METTL16, METTL21A, MGRN1, MIEF2, MKKS, MNT, MON1A, MST1R, MUTYH, NALF1, NCOA6, NDUFS3, NECAB2, NEK6, NMUR2, NPIPB2, NPR1, NR1H3, NUDT16L1, NUDT2, NUP160, OMA1, OR2L13, PABPC4L, PACSIN3, PARD3, PDE7A, PDZRN4, PEAK1, PGD, PHLPP2, PKD1L2, PLA2R1, POU3F2, PPIL3, PRKD1, PSAT1, PSEN2, PSMB7, PSMG1, PSTPIP1, PTER, RAB11FIP3, RAD54L2, RAPSN, RBM14, RBM19, RBM5, RBM6, RCN2, RMND1, RNF123, RPP25L, S100A1, S100A13, S100A16, SCMH1, SDCCAG8, SEMA3F, SERPINI1, SIPA1L2, SKP1, SLC25A18, SLC27A3, SLC38A3, SLC39A13, SLC43A1, SLC43A3, SLC5A9, SLC66A2, SMTNL1, SMU1, SNAPIN, SNN, SPATA2L, SPATS2L, SPIRE2, STAU1, SYN2, SYT1, TAT, TBC1D1, TCF25, THSD7B, TIMM10, TIPE3, TM9SF3, TMEM258, TMEM263, TMX2, TNFSF12, TPM3, TPRG1L, TRAF3, TSPAN3, TUFM, UBA7, UBAP1, UBAP2, UBAP2L, UBE2B, UBE2R2, UGGT2, UQCRH, VCL, VEZT, VPS13A, VPS9D1, XYLT1, YPEL4, ZBTB4, ZDHHC5, ZDHHC7, ZFP14, ZFP91, ZNF143, ZNF146, ZNF322, ZNF445, ZNF500, ZNF565, ZNF660, ZNF761, ZNF852
Column: 41588_2025_2269_MOESM4_ESM.xlsx-Supplementary_Table_32-Unnamed_3

Genes (327): ABLIM1, ACMSD, ACSL6, ACTN2, ADAM28, ADAMTSL3, ADGRE2, ADPRH, AK5, ANKRD24, ANKRD31, ARHGAP27, ARIH2, ARL17A, ARL17B, ARPC1B, ATG13, ATP5MF, ATXN2L, AVPI1, B4GAT1, B9D1, BCKDK, BEND4, BLK, BLOC1S2, BRMS1, BTN2A1, BTN3A2, BUB1B, C1QTNF9, C1QTNF9B, C3orf52, C3orf62, CAMTA1, CCDC171, CCDC74A, CCDC82, CCDC85A, CCL3L3, CCNE1, CCNT2, CCZ1B, CDH2, CDK10, CEBPZ, CHMP1A, CHRM2, CHRM4, CHRNA4, CHURC1, CLEC16A, CLEC18A, COLGALT2, COMTD1, CPEB3, CPLX3, CPNE7, CPSF4, CRBN, CREB1, CRHR1, CSK, CTSF, CTU2, CUL9, CWF19L1, CXXC4, CXXC5, CYB561D2, CYBA, CYP11B1, CYP11B2, CYP51A1, DALRD3, DBNDD1, DCDC1, DENND1B, DGKZ, DHRS11, DNAJB4, DNAJC24, DOC2A, DPEP1, DRC4, DYNC1I2, EBPL, EDN3, EEF1AKMT1, EEF2, EIF3C, ELP4, ENTPD4, EPN2, EXOSC6, FAM120B, FAM131B, FANCA, FBH1, FBLN7, FBRSL1, FBXO22, FGFR4, FHIP1A, FMNL1, FNBP1L, FNTB, FOLH1, GALNT18, GATB, GGNBP2, GML, GNMT, GOLGA6L4, GOPC, GOSR2, GPATCH4, GPBAR1, GPIHBP1, GRAP, GRK4, GSPT1, H1-2, H2BC12, H3C6, H4C5, H4C8, HAGH, HDAC4, HINT1, HMG20A, HMGA1, HMGN3, HS6ST1, HSD17B12, HSD3B7, HYAL1, HYAL3, IHO1, INO80E, INPP5B, IP6K2, IRAK1BP1, ITGAM, ITSN1, JARID2, KANSL1, KAT8, KIAA1217, KLC1, KLHDC8A, KNDC1, L3MBTL3, LAT, LEMD1, LGALSL, LMAN1L, LMO3, LRP4, LRRC37A, LRRC37A2, LSMEM2, LYNX1, MACF1, MAD1L1, MADD, MAP1LC3A, MAP2K2, MAPT, MARK3, MDK, MEIOB, METTL21A, MFSD6, MGAT4A, MINDY2, MIPEP, MKKS, MKRN1, MLF2, MMAB, MPI, MRPL11, MVK, MYO18A, MYO19, MYO1H, NBEA, NCKIPSD, NDST1, NEMP2, NFAT5, NME7, NOP14, NPC1, NPIPB15, NPIPB2, NPIPB7, NPIPB9, NRXN1, NSF, ORC4, P2RY1, P4HTM, PACS1, PACSIN3, PAX8, PCARE, PCDH17, PCDHB10, PCDHB11, PCDHB12, PCDHB13, PCDHB14, PCDHB2, PCDHB3, PCDHB5, PCDHB8, PCDHB9, PDCD2, PDE1C, PEAK1, PHIP, PIAS4, PIEZO1, PIGW, PIK3C3, PINX1, PKD1, PKD2, PKIA, PLCB2, PLEKHM1, PLPPR3, PMS2, PNKD, POM121C, PPP1R13B, PRKAR2A, PRKCD, PRKD3, PRPSAP1, PRSS35, PRSS53, QPCT, QRICH2, R3HCC1, R3HDM2, RAB3IL1, RANGRF, RAPGEF6, RASSF1, REPS1, REV3L, RGSL1, RHEB, RHOU, RMC1, RNF112, RNF166, RNF187, RPP25, SEMA6C, SEMA6D, SETMAR, SIRT6, SLC1A6, SLC25A12, SLC25A35, SLC29A2, SLC39A13, SMARCC1, SMTN, SNAI3, SNRPN, SOD1, SOX6, SPATA2L, SPATA33, SPHK1, SPIRE2, SPPL2C, STK33, SULT1A1, SULT1A2, SYT17, TAGLN3, TAOK2, THAP3, THOC5, TMBIM1, TMEM150C, TMEM163, TMEM68, TMEM87B, TMPRSS7, TRAPPC2L, TRIM66, TRNT1, TSHZ3, TUFM, ULK3, VDAC2, VKORC1, VPS9D1, WDR6, WNT3, WWP1, XRCC3, ZBTB7A, ZDHHC24, ZFYVE21, ZKSCAN4, ZMYM1, ZNF276, ZNF302, ZNF333, ZNF384, ZNF529, ZNF568, ZNF589, ZNF646, ZNF668, ZNF677, ZNF790, ZNHIT3, ZSCAN31
Column: 41588_2025_2269_MOESM4_ESM.xlsx-Supplementary_Table_33-Unnamed_3

Genes (1696): A4GNT, AAGAB, AAK1, AAMDC, AAMP, AARS1, ABCA10, ABCA5, ABCB9, ABCC5, ABCC8, ABCF3, ABHD17B, ABI1, ABT1, ABTB1, ACBD3, ACBD4, ACE, ACO2, ACOT7, ACOX1, ADAD2, ADAM11, ADAM19, ADAMTS7, ADCY3, ADCY4, ADGRB1, ADGRB2, ADH1C, ADH5, ADHFE1, ADK, ADRA1A, ADRA2B, AFF1, AFF4, AGAP4, AGBL3, AGO2, AHI1, AHRR, AIMP1, AK5, AK9, AKAP10, AKAP13, AKAP19, AKAP9, AKIRIN1, AKNA, AKR1A1, AKR1B1, AKR1B10, AKR1B15, AKTIP, ALAD, ALCAM, ALDH2, ALDH3B1, ALG12, ALG8, ALLC, ALMS1, ALPK3, AMFR, AMPD2, ANAPC4, ANAPC5, ANK2, ANK3, ANKAR, ANKFY1, ANKH, ANKIB1, ANKLE2, ANKRD13A, ANKRD13B, ANKRD29, ANKRD35, ANKRD36, ANKRD36B, ANKRD36C, ANXA11, ANXA9, AP2A2, AP3M1, AP4B1, AP4E1, APOBR, APOC3, APOL3, APPL2, AREL1, ARF4, ARFGAP3, ARFRP1, ARHGAP24, ARHGAP27, ARHGAP29, ARHGAP35, ARHGDIG, ARHGEF17, ARHGEF25, ARHGEF7, ARID4A, ARL14EP, ARL17A, ARL17B, ARL6IP4, ARL9, ARLN, ARMC8, ARNT, ARPC2, ARVCF, ASB1, ASB15, ASB8, ASIP, ASNSD1, ASPG, ASPRV1, ASXL1, ATG7, ATP1B1, ATP2A1, ATP2A3, ATP5IF1, ATP5MC1, ATP5MC3, ATP5MJ, ATP5PO, ATP8B3, ATPAF2, ATXN1, ATXN1L, ATXN2L, AXIN1, AZIN1, B3GALT2, B3GAT3, B3GLCT, B4GALNT2, B4GALT4, BAG5, BAIAP3, BAZ1B, BBS2, BCAP29, BCAR1, BCKDK, BCL2L1, BCL3, BEND7, BEST3, BHLHE41, BIN1, BIN3, BLTP3A, BMAL1, BMP8A, BMPR1B, BORCS8, BRMS1L, BRWD1, BTN2A1, BTN2A2, BTN3A2, BUD23, C12orf75, C12orf76, C1GALT1, C1QL1, C1QL3, C20orf203, C3orf38, C8orf58, CACNA1D, CACNB3, CAD, CADM2, CADPS, CALB2, CALCOCO2, CALML4, CALML6, CALN1, CALU, CAMSAP1, CAMSAP2, CAND1, CAPG, CARM1, CARS2, CASKIN1, CAST, CASTOR1, CATIP, CATSPER2, CBFA2T2, CBX1, CCAR2, CCDC122, CCDC127, CCDC134, CCDC154, CCDC157, CCDC158, CCDC159, CCDC198, CCDC6, CCDC66, CCDC71L, CCM2, CCND1, CCNE2, CCNT2, CCSAP, CCT7, CD151, CD164, CD46, CDC20, CDC27, CDC42BPA, CDH15, CDH16, CDH22, CDHR5, CDK11A, CDK11B, CDK14, CDK2AP1, CDK5RAP1, CDK5RAP3, CDK6, CDKAL1, CDYL2, CEND1, CENPO, CENPV, CEP120, CEP15, CEP170, CEP19, CEP57, CEP68, CEP70, CEP95, CERS2, CES2, CES3, CFAP119, CFAP210, CFAP36, CFAP68, CFAP69, CFAP70, CFAP74, CFDP1, CFH, CFHR1, CFHR2, CFHR3, CFHR4, CGGBP1, CHADL, CHAF1A, CHDH, CHFR, CHID1, CHL1, CHMP1A, CHMP3, CHPF, CHRNA3, CHRNB4, CHTOP, CHUK, CIAO1, CIAO2B, CIT, CKB, CLCN7, CLCNKA, CLEC18A, CLEC18C, CLIC6, CLN3, CLN6, CLN8, CLNS1A, CLPTM1L, CLTB, CMIP, CMPK1, CMTR2, CNGA3, CNKSR3, CNOT1, CNOT12, CNOT2, CNOT6L, COA8, COG4, COG5, COL18A1, COL1A1, COL27A1, COL4A1, COL4A4, COL5A2, COL5A3, COMT, COMTD1, COPB1, COPZ2, CORIN, CORO6, COX4I2, CPA3, CPEB2, CPLANE2, CPNE1, CPNE7, CRAT, CRB1, CREB1, CRELD2, CREM, CRHR1, CRIM1, CRIP3, CRTC1, CRTC2, CRYAB, CRYZL1, CSDC2, CSMD1, CSNK1G3, CTBP2, CTNNB1, CTNND1, CUBN, CUL2, CUL3, CWH43, CXCL16, CXCR2, CYB5D2, CYP11B1, CYP11B2, CYP2D6, CYP2D7, CYP2U1, CYP4F12, CYTH1, CYTH2, DAB2IP, DACH1, DCAF12, DCAF16, DCAF4, DCAF7, DCAKD, DCBLD1, DCUN1D4, DDHD2, DDI2, DDX5, DECR1, DEF6, DEFB124, DELE1, DENND2A, DENND4B, DENND4C, DEPDC5, DEPTOR, DESI1, DET1, DGCR8, DGKG, DGLUCY, DHDDS, DHODH, DHRS1, DHRS11, DIPK2A, DISP1, DKK3, DLEU7, DLL1, DLST, DLX6, DNAAF1, DNAAF19, DNAH12, DNAH17, DNAJC11, DNAJC24, DNAJC27, DNAJC5, DNER, DNMT3A, DNPH1, DOC2A, DOCK6, DOLPP1, DPY19L1, DPYSL2, DRC3, DRG2, DSTN, DTD1, DUSP15, DYDC1, DYM, DYNC1I2, DYNC2I1, DYNLT5, DZANK1, E2F1, E2F6, E4F1, EBLN2, EBPL, ECD, ECRG4, EDEM3, EDNRA, EEFSEC, EEPD1, EFCAB13, EFCAB14, EFCAB5, EFEMP1, EFNA5, EIF2A, EIF3C, EIF3CL, EIF4G3, EIF5, ELAC1, ELL, ELOVL1, ELP4, EMILIN3, EML5, EML6, EMSY, ENOSF1, ENPEP, ENSA, ENTPD4, ENTPD6, EP300, EPAS1, EPB41, EPB41L1, EPHA10, EPHA2, EPHB6, EPN2, EPS8L2, ERAP1, ERAP2, ERG, ERGIC3, ERN1, ERP29, ESYT3, ETV4, EXO1, EXOC3, EXOC4, EXOSC6, EXT1, EYA1, EYA2, F12, F13B, FAAH, FAAP20, FABP2, FAIM, FAM114A1, FAM117B, FAM120B, FAM131C, FAM13A, FAM149B1, FAM162A, FAM168A, FAM174A, FAM184B, FAM216A, FANCE, FASTKD1, FASTKD4, FBF1, FBLN7, FBRSL1, FBXO31, FBXO36, FBXO41, FBXW7, FDX2, FDXACB1, FEM1A, FEZ2, FGFR1, FGFRL1, FHL5, FIG4, FITM2, FLNB, FLRT2, FMNL1, FNBP1L, FNDC4, FOLH1, FOSL2, FOXC2, FOXN2, FOXN3, FOXO1, FOXS1, FRK, FTCDNL1, FUT2, GABRA5, GALNT10, GAPVD1, GATA3, GATAD1, GATD1, GBP3, GCAT, GCKR, GDPD3, GEMIN2, GEN1, GFAP, GFER, GFOD1, GFPT1, GGNBP2, GID4, GIT1, GIT2, GJB4, GJB5, GJC1, GLDN, GLIS3, GLRX2, GLS, GLTP, GLUD1, GMEB2, GML, GNA11, GNB1, GNGT2, GNLY, GNMT, GNPDA1, GOLGA6L4, GOLPH3L, GOPC, GORASP1, GORASP2, GOSR1, GOSR2, GPAT2, GPBAR1, GPBP1L1, GPN1, GPR137, GPR155, GPR26, GPX6, GRID1, GRINA, GRK4, GRPEL1, GRWD1, GSDMB, GSPT1, GSTM1, GSTM2, GSTM4, GTF2IRD1, GTF2IRD2, GTPBP10, GUCY1A1, GUCY1B1, GUK1, H3-3A, HAGH, HAGHL, HAT1, HAUS8, HAX1, HBM, HBQ1, HBZ, HDAC7, HECTD4, HELZ2, HERC2, HEXIM1, HHEX, HIBCH, HIGD1B, HIGD2A, HIP1R, HLCS, HLTF, HM13, HMGN1, HMGN4, HOPX, HOXB3, HOXD1, HOXD3, HOXD4, HOXD8, HOXD9, HP, HP1BP3, HPR, HRCT1, HSD17B1, HSD17B11, HSD17B12, HSD17B4, HSD3B7, HSF2BP, HSPA12A, HSPA4, HSPB2, HSPB7, HYI, HYPK, IDUA, IFI30, IFIT3, IFT140, IFT172, IFT20, IFT38, IFT80, IGF2BP1, IGSF11, IGSF9B, IKZF3, IL11RA, IL13, IL17RB, IL20RB, IL21R, IL27, IL34, IL37, ILRUN, IMMP1L, IMPA1, ING1, INMT, INO80E, INPP1, INPP4B, INPP5A, INPP5F, INTS15, IQCH, IQCN, IRF1, IRF7, IRS1, IST1, ITGAV, ITGB5, ITSN1, IZUMO1, JAM3, JPH2, KALRN, KANK2, KANK3, KANSL1, KAT2B, KAT8, KCNE1, KCNJ11, KCNJ12, KCNJ15, KCTD10, KDM2B, KDM4B, KEL, KHDRBS2, KIAA0040, KIAA1328, KIF11, KIF16B, KIF24, KIF3B, KLC1, KLF16, KLF2, KLF3, KLHDC10, KLHL21, KLHL24, KLHL27, KLHL3, KLHL41, KLHL9, KMT5A, KPNA1, KPNA4, KRIT1, KRTCAP3, KYAT3, L3MBTL2, LACC1, LACTB, LAMA5, LAPTM4A, LAYN, LCN12, LCORL, LDB3, LGALS7, LGALS7B, LGALS9B, LGSN, LIAT1, LIFR, LIME1, LIN9, LIX1, LMAN2, LMNTD2, LMOD1, LMTK1, LNPEP, LNPK, LPAR1, LPIN3, LPP, LPXN, LRCH1, LRIG1, LRMDA, LRP1B, LRPAP1, LRPPRC, LRRC20, LRRC25, LRRC37A, LRRC37A2, LRRC56, LRRC66, LRRC8C, LRSAM1, LTB4R, LTB4R2, LURAP1, LYLDT1, LYNX1, LYSMD4, LYZ, LZTS2, MACF1, MAD2L1BP, MAMSTR, MAN1A2, MANBAL, MAP1A, MAP2K2, MAP2K4, MAP2K5, MAP3K20, MAP6D1, MAP9, MAPDA, MAPK4, MAPK8IP3, MAPKAP1, MAPKAPK5, MAPT, MARK3, MARVELD3, MAS1, MAST2, MAST3, MAST4, MAT1A, MBTPS1, MCC, MCF2L, MCL1, MCM6, MCPH1, MDH2, MDM4, MDP1, ME2, MECR, MED19, MED28, MED30, MED8, MED9, MEF2A, MEF2B, MEF2D, MEI1, MEIOB, MEIS1, MERTK, METRN, METTL13, METTL15, METTL21A, MFSD6, MGLL, MICAL1, MICAL3, MIEF2, MIER1, MIGA2, MIMS2, MINDY4, MIX23, MIXL1, MKNK1, MKRN2, MLH3, MLIP, MLLT10, MLST8, MLXIP, MLXIPL, MMAB, MMACHC, MMP16, MMP23B, MPHOSPH9, MPL, MPND, MPO, MPPED2, MRAS, MRC2, MRO, MRPL1, MRPL2, MRPL28, MRPL35, MRPL38, MRPL4, MRPL55, MRPS31, MRPS5, MRPS9, MSRB1, MTAP, MTERF1, MTERF2, MTFP1, MTHFSD, MTRF1, MTRFR, MTSS2, MTUS1, MUC6, MUL1, MUTYH, MVB12B, MVK, MXD3, MXD4, MYBL2, MYEOV, MYL4, MYLK2, MYO15A, MYO19, MYO1H, MYO7A, MYO9B, MYOC, MYOZ1, MYRFL, NAA16, NAA25, NAA60, NAB1, NACAD, NADK, NAE1, NAGA, NAGLU, NASP, NAT8, NAV1, NBN, NCALD, NCF1, NCOA1, NCOR2, NCR3LG1, NDE1, NDFIP1, NDUFA6, NDUFA7, NDUFA8, NDUFAF6, NDUFAF8, NDUFS5, NEDD4L, NEK6, NEMP2, NFAT5, NFATC2IP, NFATC4, NFE2L1, NFU1, NHERF2, NKX3-1, NMB, NMD3, NME3, NME9, NMT1, NMT2, NNT, NOL12, NOP14, NOP9, NOX5, NOXO1, NPC1, NPIPB6, NPIPB7, NPIPB9, NPRL3, NPTX1, NQO1, NR2F6, NRBP1, NRDC, NREP, NSD1, NSF, NSUN4, NT5DC1, NTN5, NTRK3, NUCB2, NUCKS1, NUDC, NUDCD3, NUDT13, NUDT2, NUP50, NUPR1, NUPR2, NUS1, NWD1, NXF1, NXPE3, OAF, OBSCN, OBSL1, OCIAD1, OCIAD2, ODAD2, OLA1, OLFM2, OPN4, OR10AD1, OR2B8, OR51E2, ORMDL1, ORMDL3, OSER1, OSGIN2, OXCT2, P4HA2, PABPC1, PABPC4, PACRG, PACSIN2, PAFAH1B2, PAIP2B, PAK1, PAM, PAQR5, PAQR8, PARL, PBX3, PCBP4, PCCB, PCDHA1, PCDHA10, PCDHA11, PCDHA12, PCDHA2, PCDHA4, PCDHA6, PCDHA7, PCDHA9, PCDHB15, PCDHB3, PCGF3, PCNX1, PCSK6, PCSK7, PDCD10, PDCD6, PDE5A, PDE8A, PDGFRL, PDIA2, PDIA3, PDLIM2, PDLIM4, PDPR, PDXK, PDZD8, PEX1, PEX6, PFKFB2, PFKM, PGAM5, PGAP6, PGPEP1, PGS1, PHACTR2, PHETA2, PHF13, PHF19, PHF21A, PHLPP2, PHOSPHO2, PHTF2, PI4K2B, PIAS1, PIDD1, PIEZO2, PIGL, PIGV, PIGW, PIK3R3, PILRB, PIP4K2A, PIP4K2B, PISD, PITPNM2, PKD1, PKD2L1, PLA2G5, PLA2G7, PLCB1, PLCB4, PLCG2, PLCH1, PLEC, PLEKHA1, PLEKHA2, PLEKHA6, PLEKHG3, PLEKHG4B, PLEKHH3, PLEKHM1, PLEKHM2, PLN, PLPP5, PMFBP1, PMS1, PNKD, PNKP, PNPT1, POFUT4, POLE, POLH, POLN, POLR1A, POLR3H, POM121C, POP4, POR, PPARD, PPIP5K1, PPM1A, PPM1E, PPM1N, PPP1R13B, PPP1R16A, PPP2R1B, PPP2R2A, PPP2R2B, PPP2R2D, PPP3CC, PPP3R1, PPP4R2, PPP4R3B, PPP6C, PRADC1, PRAM1, PRDM4, PRDM6, PRDX1, PRELID1, PRELID3A, PRG2, PRICKLE1, PRIM2, PRKAB1, PRKAR2B, PRKCA, PRKCE, PRKCSH, PRKCZ, PRKD3, PRMT9, PROCA1, PROS1, PROX2, PRPF6, PRSS16, PRSS3, PRSS36, PRSS53, PRTG, PRXL2A, PSMA1, PSMB7, PSMD5, PSME2, PSRC1, PTBP2, PTCD3, PTER, PTGR3, PTK2, PTP4A3, PTPA, PTPN11, PTPN12, PTPN21, PTPRF, PTRH1, PWWP2A, PYGB, QPCT, QSOX2, QTRT1, RAB24, RAB3IP, RAB8A, RABEPK, RABGGTA, RABL2A, RAC1, RAD50, RAD51AP2, RAD51C, RAF1, RAI1, RALGAPA1, RANGAP1, RAPGEF3, RAPGEF4, RASIP1, RASSF7, RBBP9, RBM25, RBMXL1, RBPMS, RBPMS2, RCC1L, RCSD1, RECQL4, REEP1, RELT, RETSAT, REXO1, RFT1, RGPD8, RGS10, RGS11, RGS19, RGS6, RGS7BP, RHBDL3, RIPK3, RMC1, RNASEH2B, RNASET2, RNF130, RNF144B, RNF168, RNF215, RNF34, RNF43, ROBO1, ROCK2, ROS1, RPAP3, RPL10A, RPL6, RPL7L1, RPL8, RPLP2, RPP25L, RPRML, RPS2, RPS28, RPS3A, RPS6, RPS6KA1, RPS6KL1, RRAD, RRAS2, RRP1B, RSL1D1, RTEL1, RTN2, RUVBL1, RXFP2, S100A1, S100A10, S1PR2, S1PR3, SACK1E, SBK1, SCAI, SCMH1, SCRN3, SCTR, SCUBE3, SDCCAG8, SDHA, SEC23A, SEC23B, SEC23IP, SEC61A1, SELENOK, SENP1, SENP2, SENP7, SEPTIN3, SEPTIN4, SERF2, SERPINI1, SERTAD4, SETD6, SF3B3, SFI1, SGCB, SGF29, SGIP1, SH2B1, SH2D4A, SH3BP1, SH3D19, SHISA4, SHISA8, SHLD2, SHMT1, SIDT2, SIK2, SIPA1L1, SIPA1L2, SIRT1, SKA2, SKAP1, SKOR1, SLAIN2, SLC10A4, SLC13A4, SLC15A2, SLC19A1, SLC1A2, SLC22A1, SLC22A12, SLC22A3, SLC22A4, SLC22A5, SLC22A7, SLC25A12, SLC25A13, SLC25A37, SLC26A1, SLC29A4, SLC2A12, SLC2A4RG, SLC2A8, SLC30A5, SLC35E2B, SLC35F5, SLC39A14, SLC3A2, SLC40A1, SLC41A2, SLC43A3, SLC44A2, SLC46A2, SLC48A1, SLC4A1AP, SLC75A1, SLC8A3, SLCO3A1, SLFNL1, SLMAP, SLURP1, SMAD3, SMAD4, SMARCA4, SMARCD2, SMC4, SMCR8, SMDT1, SMG8, SMIM12, SMIM26, SMIM45, SMKR1, SMN1, SMN2, SMOC1, SMPD2, SMPDL3A, SNAPC5, SND1, SNF8, SNRPC, SNTB2, SNU13, SNX16, SNX17, SNX31, SOD2, SORBS3, SORCS2, SPAAR, SPATA18, SPATA20, SPATA24, SPATA7, SPECC1, SPEN, SPESP1, SPMAP2L, SPPL2A, SPPL2C, SPRY4, SPTLC1, SPTSSB, SRARP, SREBF1, SREBF2, SSBP3, SSH2, ST3GAL4, ST3GAL5, ST6GAL2, STAG1, STAMBP, STARD7, STEAP1, STEAP2, STMN3, STMP1, STRC, STX5, STXBP5, SUGCT, SULT1A1, SULT1A2, SUMF2, SUPT4H1, SVBP, SVIL, SYN2, SYNPO2, SYNPO2L, SYPL2, SYT13, SYT14, SYTL1, SZRD1, SZT2, TAB2, TAF11, TAF1C, TAF6, TAFA4, TAGLN, TANGO2, TARS2, TASOR, TBC1D10A, TBC1D19, TBCK, TBL1XR1, TBL3, TBPL1, TBX18, TBX2, TCEA2, TCF20, TCF21, TCHP, TCP11, TDRD9, TEKT5, TEPSIN, TERT, TESC, TESK2, TESMIN, TEX14, TEX15, TEX2, TEX29, TEX55, TFCP2L1, TGFB1, TGM1, TGM2, THAP10, THAP3, THAP5, TIA1, TIE1, TIMM10, TIMP2, TIMP4, TIPIN, TLCD5, TLK1, TLR4, TMBIM1, TMC8, TMED10, TMED4, TMEM108, TMEM116, TMEM125, TMEM161A, TMEM161B, TMEM163, TMEM170A, TMEM170B, TMEM18, TMEM184C, TMEM209, TMEM219, TMEM223, TMEM233, TMEM263, TMEM267, TMEM51, TMEM52, TMEM69, TMEM87B, TMX2, TNFRSF13C, TNFRSF6B, TNIP1, TNS1, TNS2, TNS3, TOM1L2, TOP3A, TP53BP1, TP53I13, TP53INP1, TP53TG3D, TPD52L1, TPD52L2, TPGS2, TPK1, TPM2, TPPP, TPRA1, TPRKB, TRAF7, TRAP1, TRAPPC2L, TRDMT1, TRIM29, TRIM37, TRIM39, TRIM47, TRIM54, TRIM59, TRIM65, TRIM69, TRIM73, TRIOBP, TRIP12, TRIP4, TRIQK, TRMT10B, TRMT61A, TRPM7, TSC22D2, TSHZ2, TSHZ3, TSNARE1, TSPAN10, TSPAN3, TSPOAP1, TTC16, TTC21A, TTL, TTLL6, TUBB6, TUBG2, TUFM, TULP4, TYK2, UBAP2, UBASH3B, UBE2E2, UBE2E3, UBE2G1, UBE2H, UBE2I, UBE2R2, UBE2Z, UBE3B, UBXN2A, UBXN6, UCHL5, UCKL1, UFL1, UGGT1, UGP2, UMPS, UNC13D, UNC5C, UNC93B1, UNK, UPK1B, UQCR10, URI1, UROD, USP34, USP35, USP36, USP38, USP53, USP8, UTP25, UTP4, UXS1, VAMP8, VASP, VCL, VDAC2, VDR, VEGFB, VGLL4, VIM, VKORC1, VLDLR, VPS29, VPS35, VTN, VWA5B2, VXN, WAC, WASHC2C, WASHC4, WBP2, WBP2NL, WDR48, WDR5B, WDR7, WDR73, WDR75, WDR76, WDR91, WIPF1, WLS, WNT3, WNT9A, WWP1, WWP2, XPO1, XRN2, XRRA1, YEATS2, YEATS4, YES1, YLPM1, YOD1, YWHAZ, ZBTB35, ZBTB46, ZC2HC1C, ZC3H7B, ZC3H8, ZC3HC1, ZCCHC4, ZCCHC7, ZDHHC11B, ZDHHC18, ZDHHC21, ZDHHC5, ZDHHC7, ZFAT, ZFHX4, ZFP30, ZFP36L1, ZFP91, ZFYVE1, ZFYVE21, ZGPAT, ZKSCAN1, ZKSCAN3, ZKSCAN4, ZKSCAN8, ZMYND15, ZNF10, ZNF100, ZNF140, ZNF160, ZNF165, ZNF18, ZNF184, ZNF23, ZNF236, ZNF26, ZNF268, ZNF316, ZNF318, ZNF34, ZNF341, ZNF347, ZNF391, ZNF396, ZNF415, ZNF423, ZNF443, ZNF488, ZNF512B, ZNF536, ZNF554, ZNF564, ZNF568, ZNF570, ZNF585A, ZNF585B, ZNF598, ZNF605, ZNF618, ZNF641, ZNF646, ZNF652, ZNF654, ZNF668, ZNF708, ZNF709, ZNF746, ZNF79, ZNF793, ZNF799, ZNF827, ZNF84, ZNF875, ZNF891, ZNG1A, ZNG1B, ZNHIT3, ZSCAN16, ZSCAN2, ZSCAN23, ZSCAN29, ZSCAN31, ZSCAN9, ZSWIM7, ZSWIM8, ZZEF1
Column: 41588_2025_2269_MOESM4_ESM.xlsx-Supplementary_Table_34-Unnamed_3

Paper: PMC12626885 (part 4 of 5)
